Paper: PMC11348140
Gene lists read by software from the paper's tables and supplementary files (Rummagene). Names were converted to human gene symbols, whatever the organism studied; row order is not kept.

Column: ADVS-11-2400929-s001.pdf-16-Unnamed_3
Genes (6): MDGA1, NCOA3, DND1, RPGR, DACH2, RORA

Column: ADVS-11-2400929-s001.pdf-16-Unnamed_4
Genes (6): CFLAR, COL5A2, BEND5, HDAC9, ASGR2, BTN2A2
